Paper: PMC11450440
Gene lists read by software from the paper's tables and supplementary files (Rummagene). Names were converted to human gene symbols, whatever the organism studied; row order is not kept.

Column: aair-16-473-s003.xls-aair-16-473-s003-Unnamed_1
Genes (21): ADGRE3, C1QB, C4A, C4B, CCDC78, CDRT4, CFAP52, CXCL9, FAM81B, GDA, KCNB2, KCNJ16, KLHDC7B, NOS2, PLPPR3, ROPN1L, RSPH1, SAA2, SAA2-SAA4, SLC26A4, VNN2

Column: aair-16-473-s003.xls-aair-16-473-s003-Unnamed_4
Genes (25): ALDH3A1, ASTL, CA2, CDH19, CERS3, CLDN22, DCT, DSG3, EGF, EGR3, GJC3, KRT4, LYZ, NR4A2, NR4A3, NRXN1, PAX7, PIP, PKDCC, PRR4, ROPN1, SCN7A, SLC22A3, STATH, SYT8

Column: aair-16-473-s004.xls-aair-16-473-s004-Unnamed_1
Genes (26): ADGRE3, BCL2A1, C4A, C4B, CCDC78, CFAP52, CLNK, COXFA4L3, CPA3, FAM81B, GDA, IL33R, KCNB2, KCNJ16, KLHDC7B, MYLK3, NOS2, PLPPR3, POSTN, ROPN1L, RSPH1, SAA2, SAA2-SAA4, SLC26A4, TPSB2, VNN2

Column: aair-16-473-s004.xls-aair-16-473-s004-Unnamed_4
Genes (21): AZGP1, CA2, CDH19, CLDN22, CORIN, CRHBP, DCT, GJC3, HP, LYZ, NRXN1, OGN, PIP, PKDCC, PLN, PRR4, SCGB3A1, SCN7A, SLC22A3, STATH, ZG16B

Column: aair-16-473-s005.xls-aair-16-473-s005-Unnamed_1
Genes (28): C1QB, C4A, C4B, CCR4, CDRT4, CFAP43, CFAP52, CLNK, CXCL9, DNAH12, DNAH9, FAM81B, GDA, IDO1, KCNB2, KLHDC7B, MYLK3, NOS2, OLFM4, PIERCE1, PLPPR3, ROPN1L, RSPH1, SAA2, SAA2-SAA4, SLC26A4, VNN2, VWA3B

Column: aair-16-473-s005.xls-aair-16-473-s005-Unnamed_4
Genes (24): ALDH3A1, ASTL, C11orf96, CERS3, CXCL3, CYP24A1, DCT, DSG3, FGF12, FOS, FOSB, HAS2, KRT4, NR4A2, NR4A3, PAX7, PI15, PIP, PKDCC, PRR4, SLC37A2, SOCS3, STATH, UNC80

Column: aair-16-473-s006.xls-aair-16-473-s006-Unnamed_1
Genes (28): ADGRE3, ADGRG3, ADH7, ALDH3A1, ATP13A5, CD36, CEACAM5, CLCA4, DSG3, GPX2, GRHL3, HSD17B13, KCNJ16, KLHDC7B, KRT4, KRT6A, LOC112268470, LYPD3, MMP11, MUC5AC, PSCA, S100A2, S100A9, S100P, SERPINB2, SFN, SLC26A4, SOCS3

Column: aair-16-473-s006.xls-aair-16-473-s006-Unnamed_4
Genes (24): ANO5, AZGP1, CDH19, CHI3L2, CLDN22, CTNNA2, EGF, GJC3, GLYATL1, HP, LYZ, OGN, OLFM4, PIP, PKDCC, PRR4, RNASE1, SCGB3A1, SLC1A2, SLC22A3, SLC31A2, STATH, TTYH1, ZG16B

Column: aair-16-473-s007.xls-aair-16-473-s007-Unnamed_1
Genes (25): ADAMDEC1, ALDH3A1, CALHM6, COXFA4L3, CXCL10, CXCL11, CXCL9, DEPDC1, DLGAP5, DSG3, GPX2, IDO1, KLHDC7B, KRT4, KRT6A, LYPD3, NEK2, PMAIP1, PTGS2, S100A9, SAA1, SAA2, SAA2-SAA4, SLC26A4, TOP2A

Column: aair-16-473-s007.xls-aair-16-473-s007-Unnamed_4
Genes (24): B3GAT1, CLDN22, COL6A6, CRISP2, DCHS2, FAM187A, FCGBP, FCN2, FOXF1, HP, HPGD, KCNJ16, KLHDC8A, KRT4, LOC112268470, PI15, PKD1L3, PKDCC, PLA2G4B, PLEKHG4B, SCGB3A1, SLC37A2, TMEM132B, TTYH1
